Gene lists read by software from the paper's tables and supplementary files (Rummagene). Names were converted to human gene symbols, whatever the organism studied; row order is not kept.

Genes (8): DUSP2, TMT1A, ANXA6, PRSS23, S100A4, EFNB3, GNB4, TRIM4
Column: 12885_2018_Article_4711.nxml--182; 12885_2018_Article_4711.nxml--Unnamed_3
Caption: development of the acquired resistance to endocrine therapy in breast cancer, using a fulvestrant-resistant **1**  Genes downregulated and their promoters hypermethylatedSymbolANXA6DUSP2EFNB3GNB4METTL7AP8PRSS23S100A4TRIM4

Paper: PMC6090602
